Paper: PMC7949122
Source: Rummagene, which extracts columns of genes from supplementary tables. Genes are given as human symbols even where the study used another organism, and not in the table's order.

Column: mmc1.xlsx-AltORFs_in_GPCR_genes-Gene_Symbol
Caption: Supplemental Table S1
Genes (665): ACKR1 ACKR2 ACKR3 ACKR4 ACKR5 ADCYAP1R1 ADGRA1 ADGRA2 ADGRA3 ADGRB2 ADGRB3 ADGRD1 ADGRD2 ADGRE1 ADGRE2 ADGRE3 ADGRF1 ADGRF3 ADGRF4 ADGRF5 ADGRG1 ADGRG2 ADGRG3 ADGRG4 ADGRG5 ADGRG6 ADGRG7 ADGRL1 ADGRL2 ADGRL3 ADGRL4 ADORA1 ADORA2A ADORA2B ADORA3 ADRA1A ADRA1B ADRA1D ADRA2A ADRA2B ADRA2C ADRB1 ADRB2 ADRB3 AGTR1 AGTR2 APLNR AVPR1A AVPR1B AVPR2 BDKRB1 BDKRB2 BRS3 C3AR1 C5AR1 C5AR2 CALCR CALCRL CASR CCKAR CCKBR CCR1 CCR10 CCR2 CCR3 CCR4 CCR5 CCR6 CCR7 CCR8 CCR9 CCRL2 CELSR1 CELSR2 CELSR3 CHRM1 CHRM2 CHRM3 CHRM4 CHRM5 CMKLR1 CMKLR2 CNR1 CNR2 CRHR1 CRHR2 CX3CR1 CXCR1 CXCR2 CXCR3 CXCR4 CXCR5 CXCR6 CYSLTR1 CYSLTR2 DRD1 DRD2 DRD3 DRD5 EDNRA EDNRB F2R F2RL1 F2RL2 F2RL3 FFAR1 FFAR2 FFAR3 FFAR4 FPR1 FPR2 FPR3 FSHR FZD1 FZD10 FZD2 FZD3 FZD4 FZD5 FZD6 FZD7 FZD8 FZD9 GABBR1 GABBR2 GALR1 GALR2 GALR3 GCGR GHRHR GHSR GIPR GLP1R GLP2R GNRHR GPBAR1 GPER1 GPR101 GPR119 GPR12 GPR132 GPR135 GPR141 GPR142 GPR143 GPR146 GPR148 GPR149 GPR15 GPR151 GPR152 GPR153 GPR156 GPR157 GPR158 GPR160 GPR161 GPR162 GPR17 GPR171 GPR173 GPR174 GPR176 GPR179 GPR18 GPR183 GPR19 GPR20 GPR21 GPR22 GPR26 GPR27 GPR3 GPR31 GPR32 GPR33 GPR34 GPR35 GPR37 GPR37L1 GPR39 GPR4 GPR45 GPR50 GPR52 GPR55 GPR6 GPR61 GPR62 GPR63 GPR65 GPR68 GPR75 GPR78 GPR82 GPR83 GPR84 GPR85 GPR87 GPR88 GPRC5A GPRC5B GPRC5C GPRC5D GPRC6A GRM1 GRM2 GRM3 GRM4 GRM5 GRM6 GRM7 GRM8 GRPR HCAR1 HCAR2 HCAR3 HCRTR1 HCRTR2 HRH1 HRH2 HRH3 HRH4 HTR1A HTR1B HTR1D HTR1E HTR1F HTR2A HTR2B HTR2C HTR4 HTR5A HTR6 HTR7 KISS1R LGR4 LGR5 LGR6 LHCGR LPAR1 LPAR2 LPAR3 LPAR4 LPAR5 LPAR6 LTB4R LTB4R2 MAS1 MAS1L MC1R MC2R MC3R MC4R MC5R MCHR1 MCHR2 MLNR MRGPRE MRGPRF MRGPRX1 MRGPRX2 MRGPRX3 MRGPRX4 MTNR1A MTNR1B NMBR NMUR1 NMUR2 NPBWR2 NPFFR1 NPFFR2 NPSR1 NPY1R NPY2R NPY4R NPY5R NTSR1 OPN1LW OPN1MW OPN1MW2 OPN1MW3 OPN1SW OPN3 OPN4 OPN5 OPRD1 OPRK1 OPRL1 OPRM1 OR10A4 OR10A7 OR10AD1 OR10C1 OR10D3 OR10G2 OR10G4 OR10G6 OR10G7 OR10G8 OR10G9 OR10H1 OR10H2 OR10H5 OR10J1 OR10J5 OR10K1 OR10K2 OR10Q1 OR10R2 OR10T2 OR10V1 OR10W1 OR10X1 OR10Z1 OR11A1 OR11G2 OR11H2 OR11H6 OR11L1 OR12D3 OR13A1 OR13C3 OR13C4 OR13C8 OR13G1 OR13H1 OR13J1 OR14A16 OR14C36 OR14I1 OR1A1 OR1A2 OR1B1 OR1D2 OR1D5 OR1E1 OR1E2 OR1F1 OR1G1 OR1I1 OR1J1 OR1J2 OR1J4 OR1K1 OR1L3 OR1L4 OR1L6 OR1L8 OR1N1 OR1N2 OR1Q1 OR1S1 OR1S2 OR2A12 OR2A14 OR2A2 OR2A25 OR2A4 OR2A5 OR2A7 OR2AE1 OR2AG1 OR2AG2 OR2AK2 OR2AP1 OR2AT4 OR2B11 OR2B2 OR2B3 OR2B6 OR2C1 OR2C3 OR2F1 OR2F2 OR2G2 OR2G3 OR2G6 OR2H1 OR2H2 OR2J3 OR2K2 OR2L13 OR2L2 OR2L3 OR2L5 OR2L8 OR2M2 OR2M3 OR2M4 OR2M5 OR2M7 OR2T1 OR2T10 OR2T12 OR2T27 OR2T29 OR2T34 OR2T4 OR2T6 OR2T8 OR2V1 OR2V2 OR2W1 OR2W3 OR2Y1 OR2Z1 OR3A1 OR3A2 OR3A3 OR4A15 OR4B1 OR4C11 OR4C13 OR4C15 OR4C16 OR4C3 OR4C46 OR4C5 OR4D1 OR4D10 OR4D11 OR4D6 OR4D9 OR4E1 OR4F15 OR4F21 OR4F5 OR4F6 OR4K1 OR4K13 OR4K14 OR4K15 OR4K17 OR4K2 OR4K5 OR4L1 OR4M1 OR4M2 OR4N2 OR4N4 OR4Q3 OR4X1 OR4X2 OR51A2 OR51A4 OR51B2 OR51B4 OR51B5 OR51B6 OR51D1 OR51E1 OR51E2 OR51F1 OR51F2 OR51G1 OR51G2 OR51I1 OR51I2 OR51L1 OR51M1 OR51Q1 OR51S1 OR51T1 OR51V1 OR52A5 OR52B2 OR52B4 OR52B6 OR52D1 OR52E1 OR52E2 OR52E5 OR52E6 OR52E8 OR52H1 OR52I1 OR52I2 OR52J3 OR52K1 OR52K2 OR52L1 OR52M1 OR52N1 OR52N2 OR52N4 OR52N5 OR52R1 OR56A1 OR56A3 OR56A4 OR56A5 OR56B1 OR56B4 OR5A2 OR5AC2 OR5AK2 OR5AN1 OR5AR1 OR5AS1 OR5AU1 OR5B12 OR5B2 OR5B21 OR5B3 OR5C1 OR5D13 OR5D14 OR5D16 OR5D18 OR5F1 OR5H1 OR5H14 OR5H15 OR5H2 OR5I1 OR5K1 OR5K2 OR5K3 OR5K4 OR5L1 OR5L2 OR5M1 OR5M10 OR5M11 OR5M3 OR5M8 OR5M9 OR5T1 OR5T2 OR5T3 OR5V1 OR5W2 OR6A2 OR6B1 OR6B2 OR6B3 OR6C2 OR6C3 OR6C68 OR6C74 OR6C76 OR6F1 OR6K2 OR6N1 OR6N2 OR6P1 OR6Q1 OR6S1 OR6T1 OR6V1 OR6Y1 OR7A10 OR7A17 OR7A5 OR7C1 OR7D2 OR7D4 OR7E24 OR8A1 OR8B12 OR8B2 OR8B3 OR8B4 OR8B8 OR8D1 OR8D2 OR8D4 OR8H3 OR8J1 OR8J3 OR8K1 OR8K3 OR8K5 OR8S1 OR9A2 OR9A4 OR9G1 OR9G4 OR9I1 OR9K2 OR9Q1 OXER1 OXGR1 OXTR P2RY1 P2RY10 P2RY11 P2RY12 P2RY13 P2RY14 P2RY2 P2RY4 P2RY6 P2RY8 PRLHR PROKR1 PROKR2 PTAFR PTGDR PTGDR2 PTGER1 PTGER2 PTGER3 PTGER4 PTGFR PTGIR PTH1R PTH2R QRFPR RGR RHO RRH RXFP1 RXFP2 RXFP3 RXFP4 S1PR1 S1PR2 S1PR3 S1PR4 S1PR5 SCTR SMO SSTR1 SSTR2 SSTR3 SSTR4 SSTR5 SUCNR1 TAAR2 TAAR5 TAAR6 TAAR8 TACR1 TACR2 TACR3 TAS1R1 TAS1R2 TAS1R3 TAS2R1 TAS2R10 TAS2R13 TAS2R14 TAS2R16 TAS2R19 TAS2R20 TAS2R3 TAS2R31 TAS2R38 TAS2R39 TAS2R40 TAS2R43 TAS2R5 TAS2R60 TBXA2R TRHR TSHR VIPR1 VIPR2 VN1R1 VN1R2 VN1R4 VN1R5 XCR1
